Gene lists read by software from the paper's tables and supplementary files (Rummagene). Names were converted to human gene symbols, whatever the organism studied; row order is not kept.

Genes (6): ABCG2 SLCO1B3 ABCC3 SLCO1B1 ABCB11 ABCC4
Column: 13321_2024_Article_943.nxml-Table_1-Transporter

Paper: PMC11752685
